Paper: PMC4653619 (part 3 of 6)
Source: Rummagene, which extracts columns of genes from supplementary tables. Genes are given as human symbols even where the study used another organism, and not in the table's order.

Column: srep16882-s3.xls-Fig2_Yers-Salm-name
Caption: Supplementary Table S4
Genes (1400): INTS15, SECTM1, NFATC1, MKKS, RABGAP1L, MID1IP1, TIPARP, TAF1C, MBLAC1, LIMS2, RSBN1L, PCED1A, STAT2, MORF4L2, ELF2, TBX6, CTF1, EXOSC4, FLOT1, FNBP4, LRTOMT, TCHP, ANXA7, ZNG1B, RUBCN, GIMAP8, TXNDC11, ARHGAP12, KANSL1L, VAV1, ATAT1, POC1B, HLA-E, NSD1, LGALS3BP, TIMM10B, UBE2M, ZNF783, TMEM184B, SLC10A3, ZNF345, RIMOC1, TSHZ1, NAA16, SEC61G, RAPSN, NEK7, PTGS1, HNRNPM, GOLGA4, TTC9, TK2, NEMP1, FAM168B, PPARG, MBD4, ADPRS, MITF, TENT4A, PACC1, DYRK2, STAP1, BAG1, FOXP1, ACAD8, UQCC6, MORN4, MTCH1, CACNA2D4, ABCA6, LTA4H, MRPL32, CDK5, ORC4, OAS2, RANBP3L, SNW1, USPL1, CGNL1, RBM17, ANKIB1, LTV1, UNC13B, S100A11, PRR3, GBP2, PAQR5, ZC3H8, CNP, GAPDHS, KCNJ2, BLZF1, S100A3, IFI16, RNF115, ING5, CACNB1, THAP12, PDP2, ZNF34, SESN3, RAB1A, NEDD4, PGF, TEP1, ZMYM3, BLTP3A, TYW5, DDB1, GAS2L1, TTC38, MYEOV, SUCNR1, CLPB, TMEM87A, ABHD16B, MESP1, SMYD4, DHX30, ANKRD27, ANKRD13D, SYT17, SLC22A1, DNMT3A, LARP1, FKBP1B, TAF5, CKLF, CCDC40, EPSTI1, SNTB2, HIP1R, ACOT9, BASP1, CXXC5, BLOC1S5, ATP10A, DNMBP, ALMS1, ZCWPW2, GUCY1A1, GRAMD1B, MED22, SP2, HMGCS1, APOBEC3D, CC2D1A, E2F7, SEPTIN11, EHBP1, ZNF628, SYCP2L, CGGBP1, RAB4A, SRGAP2, PGBD2, ZNF101, BLOC1S3, CLASRP, SLC25A33, TRIT1, GON7, DDX52, DCP1B, ZNF416, IFI44, SP110, APOBEC3F, GPR183, LYPD3, TMEM170B, CAPN10, BLOC1S4, NUDT16L1, RO60, SLC15A2, SSBP3, KLF5, GPRIN3, CARD11, GORASP1, FAM110A, PLCG2, PHF10, MRI1, TMEM123, GTPBP1, SPAG1, ITGB1BP2, GBP7, INSIG1, DYNLT1, RGMB, ACOT11, MMAA, EFNA4, TPM3, SP100, TNFSF13B, ZNF16, RRBP1, CEPT1, PDCL3, KCNS3, TLR4, RTL8B, USP46, TPRG1L, OSGIN1, ZSCAN18, ZNF607, PRAM1, ZDHHC8, ORMDL3, ANKRD37, ADAM23, CHTOP, CCSER2, RGCC, MASTL, NBPF9, ANKS1A, OSBPL9, TIGD1, ADAP1, ZFAND2B, CASP8, SP140, C3orf80, GPC3, XYLT2, STX5, TICAM2, THBS3, TMEM63A, OAS1, TEX10, ZC3H4, PPFIA3, VCL, SS18L1, PPM1M, EHF, APOBEC3G, BICD1, RTP4, KLHL18, RBM7, CPSF4, GNB4, PCIF1, FAM156B, GTF2IRD2B, KLHL36, PIK3R2, RIPK1, MARCKS, RAB11FIP4, PRKACA, ISCU, MEN1, SEPTIN4, OPN1SW, DCAKD, WDR83, UBE2E3, CPNE8, SYDE1, ZNF500, MTA3, COA6, CUL1, SPART, USF1, NME8, ZNF354B, UPF3A, RNF31, SAA1, RETREG2, ZSCAN22, TRIM22, MAPKBP1, GFPT1, GPSM1, TWF2, SLC22A16, TMEM131, TAPBP, RUMY2, GNAI3, P2RX7, MIEF2, SFXN1, CXCL9, GLT8D1, PTPN6, LARP4B, VASH1, DOK2, TBC1D14, VPS37B, BLTP2, PHOSPHO2, SMAD4, KAZN, PRR12, CCDC59, OGFR, TIPE2, MGAT2, USP4, SACK1G, VCPIP1, POLG2, MARCHF5, PTP4A3, DHX58, SAMD9, EIF1AD, ADCY6, MARCHF7, ARHGAP25, SMARCA4, NADK, PCGF5, RAB40C, FBXO45, ZNF473, PHACTR4, SLFN12, SLC30A7, POMT1, KIAA0232, TIA1, EMP1, TRMT2B, JMJD1C, HLA-B, PAM, CHRNB1, CFAP184, NEDD1, KLHL35, ATF7IP2, EBF4, AMPD2, GRAMD2B, ZNF77, NMD3, TANC1, ADPRM, RPAIN, EXOC3L1, ALG14, CDKN1A, ERP27, TNK2, CDKN2AIP, MRTFB, USP9X, NUAK2, SLC41A1, DCTD, PLEKHF2, CNN2, SH3BGR, RNF215, IFNB1, WDTC1, SHC1, ASTL, IL17D, LAG3, WDPCP, KRR1, SRSF4, S100A13, CEP170B, NIM1K, PPP2R2A, PLSCR4, AMPH, PDXP, PLCD3, SLC35A5, AIDA, CPOX, TRAM1L1, KCNMB4, RGS20, ZNF696, PER2, ZNF136, ARHGAP35, AMOTL2, USP33, VENTX, LRRC4, JUP, PPIP5K1, TMX1, ZNF570, RGL2, TENT2, MARCHF1, GADD45A, PSMA4, MT-ND3, STT3A, FANK1, ECPAS, GRB10, CLPP, RBCK1, MT-ND4, TNFRSF1A, NFATC2IP, ST8SIA4, ERFE, PPM1H, MRFAP1, PSMB10, FAM156A, TREX1, OSBP, KIF1C, TNKS2, ENTPD5, CASP3, IFI6, FADD, SPSB2, PRRT3, TGFBR2, PHF23, SREBF1, INTS6L, KLF11, TOR1AIP2, GOLIM4, SEMA3A, WHAMM, CTSS, DVL1, MYLIP, SFMBT2, C1orf216, TNFSF10, TRIM37, ZFP41, COPB1, ZNF551, DBNDD2, GLI3, HEATR4, SPR, TEX261, LACTB, FBXO21, NELFA, DNAJC13, CDC123, TACSTD2, FPGS, IL18, ALDH1L2, PACRGL, HLA-A, GNG4, MAML2, ATXN7L1, YPEL3, DENND4A, LAMTOR3, ENY2, ELOVL6, CORO1C, SAMD9L, SH3PXD2A, B4GALT4, SELPLG, LAMA2, MAEA, ADAMTS5, C2orf76, RNF138, ARHGAP17, RGL1, RNF7, RFXAP, MFN1, SPATA2, ZC3HAV1L, TMEM54, CERK, GOPC, PRSS23, CACFD1, RBM39, SERPINB1, ING3, USP20, MYO1A, EAF2, PSMA1, STXBP1, MLH3, LNPEP, ST6GALNAC6, PGAP1, TASL, MAP3K9, ADAM12, CLIC2, LRRC3, NICN1, ARL8B, GAREM1, SH3GL1, ABITRAM, CIRSR, ZFP69B, MICB, MAT2B, ACVR2A, DCLRE1B, ZBTB48, CAPN3, HDAC2, ZNF566, CMTM3, SEC61A1, CCDC88A, PDIA6, ZNF174, SMU1, SLC25A17, TTC5, MAPK11, IBTK, HLA-G, C16orf54, KLHL8, LPCAT1, SAMD10, TTC13, ARL11, PSMB2, DGKG, CTRL, MTA1, CCNC, MAPK13, CAST, IP6K2, INPPL1, CDC42, AKT2, CCZ1, DNAJC25, WASF2, PDLIM2, KIAA0513, MIEF1, BCL2L13, CASTOR1, KIF26A, TM6SF1, POP1, ARHGAP18, DAPP1, PSMB8, INPP1, BET1, RRM2B, NHLRC3, SIGLEC1, CDC34, ZFYVE26, RND1, MRTFA, CBLL1, LDLRAP1, PSMA5, GGA1, ATL3, XPO6, INKA2, UBE2G1, GANC, TUSC2, ZNF283, PPARGC1B, RIPOR1, TMED2, ZNF286A, PRSS35, NFRKB, CSTF3, RBM3, GPR35, YAE1, STARD5, OPHN1, MORC2, MOB1B, TMEM121B, RCOR3, ZFTRAF1, PLEKHG4, ITPRIPL2, GSDMD, PTDSS2, BICD2, ARHGAP27, CPEB3, ZDHHC13, LIPG, BCO2, ZNF354C, KIAA0040, HLA-C, WDR17, DBF4B, CTNNBL1, SLC71A2, YWHAQ, LYAR, SLC12A2, NUDCD1, TKT, SLC31A1, MAN2A2, ODF2L, MAP1S, NGRN, PRKCA, NECAP2, SPIN3, ZC3HAV1, MBNL1, TRIM21, MAGT1, RNF144A, POPDC2, MOAP1, RAB18, IER2, GRK6, CCP110, PLCB1, GPR31, STIMATE, SAP30, TIPE1, PHF20, PELI3, CDC27, ABI2, DNAJB11, KCNJ11, MOV10, VPS29, NT5DC2, SF3B4, BPNT1, ZNF442, ABHD2, MDK, TRMT5, IFT27, DENND1C, SLC39A13, SPATS2L, CACNA1A, CUL2, HTRA2, INA, SUPT3H, HSCB, CHST12, FAM228B, PARD3, ZNF813, PHF13, PKIG, ARRB1, RASA4, LRRC59, PSME1, SUB1, SAP130, ZNF527, RRP1, SACS, EGR1, SPTLC2, KLHL26, IL31RA, EXT2, SRP54, USP51, GMPR, NR2F6, NAV1, PFDN2, C8orf82, SLC25A11, OPA3, METTL13, COLGALT1, ATF2, FAM20C, ZNF467, ACBD5, EVI2A, CFAP157, ZNF343, CPEB2, NEK8, SMTNL1, SPRYD7, RASSF3, FAM117A, TRMT61B, MYL12B, UBA7, UBP1, JAK2, KCTD6, HSPA8, MGAT4B, C6orf62, SSB, ACTR3, TMEM237, CSNK1E, ZBTB42, BLCAP, LBP, IST1, CPXM1, PARP14, FLYWCH1, PRAG1, PTPN7, MVP, CACHD1, PLAT, ZBP1, BST2, WASHC4, DIP2A, HDAC6, CHST10, NUDT17, MAPKAPK3, TGFB2, TRADD, EID2B, TMSB10, KLHL22, SMARCA5, ZNF273, ARHGAP9, UBALD1, CEP19, DTWD1, BCKDK, PEX10, MAGI3, C4orf33, DHRS11, MARCHF2, DUSP10, CR1L, WDR43, UNC5C, SAMHD1, HSH2D, BTAF1, GRPEL1, PSMB9, RASA4B, VIM, RAB11A, WDR86, EPOR, CEP57L1, PML, MRPL43, FRAT1, SEC61B, TRA2A, LASP1, CCM2, COPG1, ALKBH5, PTPRU, MTCL2, ZNF418, FAM3A, NRAS, SHFL, PHLDA3, CERS6, HELQ, SNX22, ATP13A1, RTCB, CAPZA1, HAGH, CDK16, OLIG1, TMPRSS13, CNIH3, TMEM229B, STK11, CELSR1, PKN2, CLPX, SIRT5, FMR1, C1GALT1, RHBDD3, MIMS1, SAP18, CSTF2, RASSF2, FAR2, R3HCC1, UBOX5, PSTPIP1, NAT9, GRK4, YEATS2, DDX27, OSBPL10, TMEM140, TCEA2, ZNF337, ANO5, ZNF552, ERF, LRRC8A, ASB1, CCDC183, MAP3K3, DPY19L3, CLIC1, PFKFB4, PELI1, GIMAP5, CFAP46, NAPA, C8orf58, MAD2L1BP, RUMY1, APOL2, HPCAL1, GASK1B, TLDC2, RCAN1, GZF1, SP140L, ST6GALNAC4, ENTREP3, TRIM5, CPAP, GALNT3, DOP1A, DEK, MRPL51, UNC93B1, INSR, IFI27, MAST4, DENND10, LRFN1, BAK1, DECR1, TNN, GNL1, EVI2B, NT5C3A, TATDN2, MGAT4A, CD164, UBE2F, SASH1, SRP68, TLR8, SYNGR3, ADAM19, RETREG1, PRPSAP2, AGO1, KYAT3, HERC5, GOLT1B, NAP1L5, CAPN15, ZNF568, SDCBP, NFIX, DNAAF2, ZNF516, MARS2, SEC23B, ZDHHC18, ZNF107, PTCHD4, TP53BP1, SGPL1, HES4, EPB41L5, DYNC1LI1, APOL1, BRCA2, MEX3B, SGK3, MPLKIP, SLC66A1, CR1, PPP4R2, NMRK1, ZNF20, PROSER1, MT-CYB, FBXO7, SMCHD1, C17orf67, TGM1, ARL6IP6, TMEM69, CLIP4, NCBP2, LYRM2, SIRT1, TBL1XR1, ZNF287, DFFA, VAMP5, SEC31A, INTS12, TIAM2, SERPING1, CTSO, FHIP2A, INSYN2A, RAD1, SSU72, CEMIP2, THAP1, ZNF786, ADCY3, PITPNM3, RNF220, CCSAP, DROSHA, CMTM4, SLC29A3, CNTLN, ZNF691, AKAP8L, PLEKHO2, PRDM15, RELL2, ZNF599, NARF, CKB, ZXDC, PARP10, PLCL2, TWF1, CCDC50, PLEKHH1, GFOD2, EML3, OXLD1, MAP2K6, NR6A1, NANS, CHCHD7, NAA40, AKAP7, SIDT2, DERL1, PGBD4, IFITM1, GATAD2A, TRAK1, PLEC, MED17, HNRNPC, BRI3, MTFMT, CARD16, RBM43, NUCB2, STK38, OTUB2, MCRIP2, MT-ATP6, RRP12, PLEKHA4, RRAGC, SNX7, SFXN3, ZNF835, PISD, SYNPO, RAPGEF3, C18orf21, AMIGO2, SAMD4A, PHIP, CFAP418, HVCN1, KAT2B, FUT7, SUFU, ZFP64, TXK, DEF8, FZD1, MOGS, BRAP, ABHD18, MIIP, CERS2, RNF217, P2RY6, ARMCX1, ZFX, MIA3, CASKIN2, TFEC, PALS1, DENND1B, DHTKD1, PARP11, GBP3, ZCCHC10, CMTM1, FYTTD1, TAOK2, CHD4, RTL6, LIMK1, PTK2B, TTC8, RC3H1, ARL16, PI4K2B, RXRA, ZNF234, CALHM6, ZNF777, DAAM1, MR1, PHETA2, BCL2L14, CXXC1, OMG, DENND2D, RAI1, LIMD2, FGFRL1, CSDE1, CSPG4, KRAS, TNFSF18, DCDC1, TOLLIP, GET1, TLR3, ZNF789, SNAI3, SLC22A5, CCDC22, STIP1, PGM2, NDUFC1, PLXNB2, ANO6, MEX3D, RNF38, C1GALT1C1, UBE2L6, CMC2, ZNF664, FRAT2, GPATCH11, NCOA7, DDO, RPS6KC1, HSPB1, AHDC1, ZNF550, AIRIM, PPP2R3C, PRKCE, SETD1A, SLC36A1, PYCR2, EXOSC9, MFN2, ABHD8, ZNF71, NXN, NKRF, RAB8A, DAZAP1, GIMAP2, TRAFD1, NBPF15, CAPRIN2, ZNF133, TMEM117, PLS3, SLCO2B1, USP28, GNG5, ZNF576, AGPAT3, TUFT1, EXOC2, KCTD15, GBGT1, KIAA2013, ABRAXAS2, TTC39A, CHD3, CCNJ, ADD1, ZNF250, CCNYL1, INO80B, TMCC2, COASY, TBC1D9B, SCARB2, GLS, KRABD2, ADAMTS10, PLPP6, CRNKL1, LONP1, NAT14, SPDYE3, SPATA25, STON2, ZNF2, SENP3, LEAP2, DCUN1D5, TBPL1, CPM, ENG, IFT74, RPS19BP1, ADAMDEC1, MRPL19, ZNF354A, THRAP3, KCNC3, CLEC2B, KREMEN2, CEP250, NFIC, GSE1, UBTD1, PLEK, KLF3, TCTN2, ELL3, PI4KB, FCHSD2, USP22, PIK3CD, COL5A3, PPP1R26, GPR180, DDHD1, CNDP2, TRIM14, TMEM62, PTPRA, FOS, AFF1, TAGLN, CLDN14, DAGLA, CCZ1B, HSPA1B, JOSD1, KMT5C, FHOD1, CLK2, ABHD6, XRCC1, HAL, TM9SF2, TRIM26, UBTF, LIPT2, NCKAP5L, TMCO4, ANGEL2, MRPL52, CYB5R1, PSMA3, PTPRK, DGKZ, SCRN1, FERMT3, TYW2, ETV7, ALDH3B1, HNRNPH2, FGD5, MAP4K4, CCND1, SLC38A12, C3orf38, ATP6V1C1, USP25, TP53I13, TJP2, SLCO4A1, RPIA, BOC, CCDC9, AKR7A3, ARPC5, EWSR1, MNDA, RGS1, NARS1, NXT2, COQ9, ACTR3B, ARHGEF6, FLT4, IFITM3, ZNF668, HLCS, OLFM1, NCOA2, DNAI3, GIMAP6, NAIP, PPM1K, TRIM69, DDX60, ITGA11, SETD3, RBM22, CRTC1, GIMAP4, SLC12A8, NRP2, PKD1, RDH14, PLIN2, ZNF26, FAM3B, RNF114, SAP30BP, RAD21, SNX12, ATPSCKMT, VAV3, ZNF749, DOK1, RIMS3, RNF44, RPL36AL, PRXL2C, SPIRE1, MPG, RECQL, TESMIN, MBLAC2, TOM1L2, ABCB5, CUL4B, PRKAR2A, H3-3A, GCFC2, SMG7, SMARCE1, PHKG2, TENT5A, AXL, MOXD1, PRRG4, IFI35, KHDRBS1, DYNC1H1, POGZ, CATSPER1, CHST7, DEFB1, ZNF747, FNDC4, CDC73, SPCS2, DCUN1D4, FAM76B, DCBLD1, ZBTB14, EMP2, GCNT2, PLAA, TMEM263, PHF11, SETD7, CYBC1, DYNLRB1, POLR1F, TRIM6-TRIM34, DDI2, SETX, HLA-F, POLM, REPIN1, RAB12, FRS3, HUWE1, ELF1, MPZL3, CXCL11, KHDRBS3, ATP6V0A1, CMTR1, UBE2E1, RNF121, PDGFRL, ADD2, MAPDA, MDGA1, ANKRD40, HESX1, ATG3, PGPEP1, EFTUD2, TMEM144, INSM1, PLEK2, NUB1, WHR1, PAIP1, TMEM255A, PANK4, COG8, B2M, HNRNPCL1, EZH2, DDX3X, LRRC75B, HMGN1, PLA2G12A, CANX, BRD3, TBL2, PSMA2, CRCP, MRPL44, RPP25L, RBMS2, TARBP1, NOCT, FAM89B, MIER2, S1PR2, SQSTM1, KIR2DL4, STAT5B, C5orf22, NT5C2, NMI, PPP1R9B, SLC25A20, VEZF1, SNAPC4, HACL1, PIGA, GIT1, TUSC1, TULP4, PANK2, ANKFY1, PRSS36, ZNF219, RABGGTB, FRS2, DCTN4

Column: srep16882-s3.xls-Fig2_All-id
Caption: Supplementary Table S4
Genes (708): LAMB3, UQCC3, SERPINB2, TMEM88, LIMK2, IL2RA, AFF2, FAM124A, ACSL5, SEMA4B, NXT1, EGLN3, PXYLP1, ETS1, SH3TC1, HERC6, GNPDA1, NWD2, DUSP4, JAK3, HHEX, BATF2, LIF, DUSP2, LILRA1, C15orf61, PWWP2B, SERPINF2, TNIP3, CSF3, PCNX1, TREML1, KSR1, CLIC5, DAGLB, IRF4, KANK4, ICAM4, RAPGEF2, CXCL2, CDKN2B, RNF135, SLC7A8, NFKBIA, CD274, STAT3, NR4A1, LYL1, PLAUR, DNAJB13, STX11, LILRB2, SNIP1, CLCF1, FOSB, CCM2L, RCAN2, PI3, TNFRSF6B, EFNA3, LRFN4, EIF1B, TTC39B, IL4R, TNFAIP6, GPRC5A, SSTR2, SNAI1, ETS2, FAM186B, NDP, F3, KCNAB2, NR4A2, CALHM2, IRF9, ADAD2, TRIM32, BTG1, LDLRAD3, DNAH17, FBXO6, ACSL1, RHOH, LILRA4, EGR2, GIPC1, HOMER3, TAGAP, ZBTB46, CABLES1, NCR1, CDK5RAP2, PPP1R3B, NECTIN2, DTX3L, ABHD5, HEY1, PRRX1, USP12, EBF1, AKT3, SLC41A2, SERPINB7, CDYL2, BCL11A, PPARD, ANP32A, MICALL1, ZNF296, ADA, C5, FGF13, CSRP2, BIN1, AANAT, FHL3, SNAPC1, HCAR2, CLEC4A, PLAGL2, PIM1, SPATA12, PARP9, ZFP36, ABL2, TNIP1, TIPRL, IFIT1, SLC25A37, ITGB8, ABTB2, DEXI, IL1RN, RGS12, TNFAIP3, BMP6, SSBP4, SESN2, GBP5, PRDM8, CFAP161, OASL, ARHGAP20, DCUN1D3, PDCD1LG2, CXCL1, NDRG1, MAZ, MIDN, DZIP1L, GBP1, ITGA1, SPSB1, SLC30A4, RILPL1, ZNF57, CDR2L, H3-3B, CPD, MTSS1, NR4A3, RRAS2, SLC27A1, GCNT4, SLC16A3, MLKL, THAP2, OCEL1, SRGN, RUSC2, C1R, PROC, RAB20, IL10, FCAMR, STK32C, SCG3, IER5, MYH10, IRAK3, MYLK2, ELMO1, HELZ2, VCAN, DDIT4, CLIC4, TRIB1, IFIT3, EBI3, VNN1, TRIM38, MPZL1, IQCE, P2RY13, TSFM, DOCK8, GK, DLL4, IL12B, RPP25, GCOM1, TCAF2, THAP11, MMP19, SAC3D1, BMP2, C2CD4B, GRAMD1A, HK2, ZNF200, TNFRSF1B, TRAF1, NFKBIZ, PLPP3, PLAC8, TPRN, INPP5D, TRIM25, DPH7, PLA2G15, IER5L, FOXRED2, MCOLN2, TAMALIN, SLC8A3, RNF122, PLEKHA7, MAML3, MCTP1, SERPINE2, CTBP1, NAB1, FFAR4, JUN, TMEM39A, RASSF8, MMP1, TIMM44, DSE, USP18, ZC3H12A, FAM177B, RNF149, NFIA, MAPKAPK2, RAP2C, TNF, PRELID3A, RSAD2, IFI44L, MAP3K8, RBKS, PTPN2, RNF213, FFAR3, CASP7, EPHB2, RCSD1, S100A1, KLHL30, CLEC1B, ZNF703, UBAC1, ZNF581, NKX3-1, CCL1, TMEM218, DPYSL3, SPRED1, NEFM, ZNF768, TMEM268, SLC25A34, CD40, TXN, FERMT2, STX10, FAM20A, KHNYN, IVNS1ABP, FSD1L, NHLRC1, RIGI, NAMPT, ZNF267, MYC, INHBA, RRAD, XBP1, ICAM1, TET2, TFRC, SLAMF7, SAR1A, PRDM1, GLUL, AKAP13, NLRC5, PARP12, RIPOR2, ABCB4, DUSP8, PPFIA2, CCR5, TYSND1, C22orf23, ANKH, NNMT, APBB1IP, TLE3, VDR, MRM2, KCNC4, JADE2, RIPK2, APOL6, BACH1, HIVEP2, SLC2A14, KL, OSM, GGA2, MAP3K7CL, WTAP, OTUD1, PCDH9, TBC1D22B, UPP1, RND3, TARS1, PPP1R15B, MB21D2, MYPOP, LILRB1, ADRB2, VEGFA, B4GALT1, CAVIN4, TM4SF1, CFLAR, ADM, GAB2, C11orf96, SDC4, MYBPC3, GCKR, PLA2G7, DEPTOR, ENTR1, IL1B, AQP9, SERPINB9, CD83, IL10RA, CD80, SOX12, SOCS3, TSLP, BATF, REL, CXCL3, UBE2D3, SLC25A27, HS3ST3A1, BPGM, RAP1B, ARIH1, THEM6, DUSP5, IL1A, CATSPERB, CSRNP1, EREG, ARHGAP24, MXD1, IL15, MCTP2, PIM2, STOM, UPB1, NSUN3, IFNGR2, PTGS2, SLC39A3, N4BP1, SLFN5, HELB, HAPLN3, RHOBTB3, PRICKLE3, ERRFI1, MCL1, SBNO2, IL27, SERPINB4, IGFBP3, VPS26B, NRCAM, MOB3B, CASP5, TGM3, ANKRD1, IER3, TMEM250, SIK3, CASP4, PDGFA, GFPT2, ELK1, PLSCR2, DDX28, TCHH, RGS2, CD300E, IL7, HBEGF, DENND5A, PTGES, SELENOK, DNAJB6, IFIT2, KLHL27, KCNE1, SCAMP5, EDN1, GPR132, SLC35G2, MRPS34, CD55, NBN, LRG1, LRCH1, JUNB, PPP1R15A, PSD3, STAT4, CXCL8, ANKRD22, CYRIA, SSPN, SFT2D2, RAB42, SVIL, SLC48A1, CYP7B1, LILRA5, MAMLD1, PDE4B, HAMP, MET, TMEM129, MARCHF9, SOCS2, CALM1, SLC7A11, ENDOG, CYLD, RMC1, SLC2A3, TFAP4, ALK, CREB5, DUSP1, DUSP7, MAP1LC3A, EYA2, SIPA1L1, GDPD5, FLYWCH2, GBP4, SYN1, PMP22, TANC2, TSPAN15, MX2, CSF2RA, TRIM65, AREG, ACHE, LCP2, TIPE3, RITA1, TMEM170A, FAM78A, TOR1B, SLC45A4, SLC16A10, OAS3, IL6, P3H4, AGO2, PFKFB3, AP3M2, C21orf91, HPN, GADD45G, ARID5B, NFKB2, CDK14, CEP131, C2CD2, XIRP1, RASSF4, PLK3, PARP16, N4BP2L1, MMP3, FAM50B, RAP2B, SDHAF1, BCL2L11, GJB2, ANGPTL4, RHBDF2, PSTPIP2, BTG2, IDO2, ELOVL7, RBMXL1, SLAMF1, PERP, SAV1, LYRM1, TPBG, TRIM56, GMEB1, SLC20A1, IL36G, STAC, ING2, SIRT3, SMARCA1, SCRN2, MARVELD1, C5orf15, GGT5, MUC1, COQ10B, C1QTNF1, FBXO2, PNRC1, GOT1, CHI3L2, KCNMB1, CCR7, CLEC4E, SOWAHD, IFIT1B, SLC1A2, SPATC1, CSF2, RTL10, DSC2, EEPD1, HCK, LSS, NUDT6, DBP, COXFA4L3, BTBD19, BCL3, P2RY11, ADAP2, TFEB, MX1, MFNG, BMP8B, ANTXR2, INSIG2, BRF1, MYCL, CAMK2G, PLSCR1, KLHDC8B, LIPN, ATF5, RHBDD2, SMOX, WARS1, CHRM3, LDLRAD4, GRPR, EHD1, VMP1, HCN2, DNAJC3, EFHC2, FOSL2, LILRB3, TGFA, DCLK3, PIGZ, GADD45B, GPR85, IRF1, SOCS1, TRIB2, IL15RA, ARID5A, KLF16, TP53INP2, PLXND1, B4GALT5, CEBPE, HES1, TFPI2, VPS9D1, CLDND1, CCL8, ISG20, CFB, MAP3K5, BATF3, BIRC3, CH25H, IL19, SLC31A2, CYP27B1, BMAL2, TRAF3IP2, RHCG, AKR1B1, FPR2, RUBCNL, ARHGAP22, ADPRH, NIBAN1, KDM6B, KMO, BCL2A1, GLRA1, MTMR11, IFIT5, TRAF3, FFAR2, HAS1, SLC46A2, LSMEM1, TRIP10, CTDSP2, RUNX1, ADGRE1, ZFP36L2, KYNU, PIM3, IL23A, IL7R, BHLHE40, LAMP3, TRIM47, NXF1, ADAMTS14, FGF11, STK24, GLIPR2, MMP10, PARD6A, NLRP3, SAMSN1, KLF4, ZNF232, CCDC85B, CLEC4D, KLF6, GCA, CEMIP, RNF166, CREM, LMTK1, AZIN2, SBSN, GATD1, BACC1, BRAT1, CCL20, NFIL3, CISH, CDC42EP2, WDR81, IL36RN, EGR3, GEM, H2BC21, CGAS, ARMC7, C5orf58, H3-5, IRF7, CCNA1, ZC3H12D, DNAAF1, ASS1, CD44, TMEM217, LIN7B, XAF1, ZBTB32, FN3K, GPR161, PLGRKT, GPR42, AVIL, HECW2, IDO1, SIRT4, TNFSF9, G0S2

Column: srep16882-s3.xls-Fig2_All-name
Caption: Supplementary Table S4
Genes (723): LILRA1, HERC6, FAM186B, CLCF1, TRIB1, GPR42, DEXI, CAMK2G, CASP7, SOX12, TNFSF9, RHOBTB3, MFNG, SMARCA1, PLEKHA7, XAF1, WTAP, PI3, LDLRAD4, ADA, DCP1A, CLEC1B, RIGI, DENND5A, PLK3, TFAP4, XBP1, MRM2, NKX3-1, RAP2B, TREML1, MICALL1, THEM6, PTGES, SNAPC1, SNIP1, NLRP3, LILRA3, ZNF296, ANKH, SAV1, FFAR3, KLF4, TGM3, NNMT, GADD45B, DBP, SAR1A, EPHB2, ANTXR2, RNF135, MYPOP, GRPR, IFIT3, IRF7, RHBDD2, IRF9, STK24, SLC2A3, GCNT4, CCL3L3, LIPN, PCDH9, GCOM1, BMP6, CSF2RA, RPP25, PTPN2, LYL1, ICAM4, EHD1, PPFIA2, FGF11, DPH7, C11orf96, CFB, HOMER3, CISH, TMEM129, IL12B, KDM6B, RNF149, CH25H, P3H4, SLC35G2, CATSPERB, CCNA1, FBXO2, TMEM218, SSBP4, ELK1, TCHH, PRICKLE3, AKT3, SOD2, BRAT1, ADM, ETS2, MX1, EFNA3, NFKBIA, SLAMF7, RRAD, SIRT3, MIDN, CLIC4, LSS, SIRT4, PDGFA, GDPD5, BATF2, CLDND1, BTG2, DOCK8, CSRP2, GPR132, IL4R, TMEM170A, NWD2, NHLRC1, SCRN2, MLKL, SAC3D1, TARS1, DCUN1D3, GGT5, B4GALT5, NFIA, RHOH, PCNX1, C5orf58, PPP1R3B, CSRNP1, RAB20, CSF3, CCM2L, IER5L, ZFP36, PLSCR2, BTG1, CD40, MMP1, ANGPTL4, TFPI2, ZNF768, EEPD1, BCL2L11, BIRC3, SSTR2, IL10, BMP8B, PPP1R15B, SERPINF2, STAT3, SCAMP5, REL, KYNU, HES1, DNAAF1, H4C14, GCKR, MARVELD1, RIPOR2, CTDSP2, NFIL3, STAT4, IL36RN, CASP4, CALHM2, NR4A1, LRG1, MCL1, KCNC4, RNF166, C2CD2, TAGAP, ARMC7, TRAF3, MAP3K5, C2CD4B, ISG20, SVIL, ANP32A, TRIM56, FSD1L, SLC8A3, FFAR2, MCTP2, ANKRD22, FAM50B, LAMB3, PARD6A, GMEB1, NSUN3, USP18, KCNMB1, EREG, TET2, PLPP3, RCSD1, BCL3, KLF6, TMEM268, AKAP13, HAPLN3, HAMP, SLC48A1, CD274, MYBPC3, EFHC2, RCAN2, PDE4B, ELMO1, BMP2, PXYLP1, PLA2G7, INHBA, HHEX, HECW2, EBF1, HPN, P2RY11, JUNB, PLXND1, LILRB3, CDKN2B, TAMALIN, CALM1, ITGB8, ATF5, PFKFB3, CDK5RAP2, SOWAHD, MTSS1, HCN2, MAP3K7CL, SH3TC1, TSLP, IL23A, DSE, ENTR1, ZC3H12A, TRAF1, FERMT2, RAP1B, MTMR11, SNAI1, AANAT, TNFAIP6, NFKB2, TRAF3IP2, RGS2, MMP19, CCL1, FCAMR, ADAP2, SIPA1L1, CYP27B1, RUBCNL, NFKBIZ, EIF1B, ABL2, SPATC1, OSM, LIMK2, ALK, ACHE, CHRM3, RUNX1, PLAGL2, NBN, MAPKAPK2, LILRA4, GBP5, GBP4, SDC4, NXF1, VDR, ADAD2, TIMM44, PWWP2B, TMEM88, MAMLD1, MXD1, IDO2, ELOVL7, RRAS2, IER5, F3, C5orf15, NDP, ARID5B, MRPS34, SLC7A8, THAP11, IER3, C15orf61, SCG3, PLGRKT, PRDM1, CLEC4D, PSTPIP2, PIM1, ACTL10, SERPINB4, DCLK3, RASSF5, MET, INSIG2, PIGZ, CCL3, CYLD, LMTK1, CREB5, FAM78A, ADGRE1, TRIM65, LILRB2, STX11, IRF4, BACC1, C1R, ZNF267, DTX3L, IGFBP3, BCL2A1, LILRA5, COXFA4L3, SOCS1, FOXRED2, IRAK3, MX2, TMEM236, ARHGAP22, BIN1, STK32C, JAK3, ZNF581, IL15RA, CD55, ZC3H12D, RHBDF2, C1QTNF1, HK2, PLAC8, RAB42, VPS26B, MAP3K8, BTBD19, AQP9, MB21D2, SERPINB7, SLC25A27, STAC, CASP5, JADE2, SPRED1, TRIM32, ZNF703, H2BC21, H3-3B, TRIM47, CDR2L, TM4SF1, ABCB4, KLHL27, CCR5, PRRX1, N4BP1, FOSB, LILRB1, SLC20A1, LAMP3, PMP22, PARP16, PLA2G15, TSFM, SLC16A3, GFPT2, CYP7B1, DEPTOR, SPSB1, MUC1, TOR1B, VCAN, GK, SLC27A1, CLEC4E, TNIP1, DUSP2, SLC41A2, GAB2, TMEM217, RGS12, NIBAN1, PRELID3A, TP53INP2, SELENOK, CFLAR, CXCL2, GPRC5A, RASSF4, LIF, BHLHE40, KL, TNFAIP3, RUSC2, CXCL8, UQCC3, IFIT2, IL15, KCNAB2, IL1B, APBB1IP, FAM177B, PALM2AKAP2, ENDOG, CLIC5, MYC, PARP9, PERP, SERPINB2, KMO, ARID5A, CDYL2, CCL5, PDCD1LG2, IL27, HELZ2, ARHGAP24, SEMA4B, RITA1, ASS1, TNIP3, RAPGEF2, SMOX, SPATA12, RHCG, HIVEP2, FLYWCH2, P2RY13, MCTP1, UPB1, LCP2, TYSND1, TLE3, NRCAM, GLUL, DDIT4, ITGA1, KHNYN, DNAJC3, NEFM, DPYSL3, ARIH1, VEGFA, DUSP4, CTBP1, INPP5D, MYLK2, GADD45G, DZIP1L, FN3K, BATF3, DSC2, SLC25A37, DNAH17, FGF13, GBP1, RIPK2, C21orf91, RSAD2, NAB1, PPP1R15A, IL6, NLRC5, ANKRD1, TTC39B, RILPL1, TPBG, IQCE, IL7, STX10, NR4A2, MARCHF9, RBMXL1, MCOLN2, B4GALT1, MAZ, FBXO6, PSD3, TIPRL, AP3M2, RNF213, ADRB2, RASSF8, GCA, KLF16, EGR2, MYH10, TCAF2, HCK, THAP2, VNN1, HBEGF, GPR85, ERRFI1, SYN1, SERPINB9, ZNF232, CAVIN4, PTGS2, CDC42EP2, HELB, EBI3, CCL15, RMC1, MAP1LC3A, GLIPR2, PRDM8, SOCS3, TSPAN15, BPGM, SDHAF1, CCL20, TFRC, GPR161, GOT1, SLFN5, EYA2, ETS1, ADPRH, FFAR4, GATD1, AREG, BRF1, CABLES1, CFAP161, ZBTB32, AVIL, IL36G, LSMEM1, SESN2, CDK14, VPS9D1, TRIM38, EDN1, DNAJB13, APOL6, WDR81, TNFRSF6B, SLC31A2, WARS1, NDRG1, NOL12, CCDC85B, BMAL2, GNPDA1, CD44, KSR1, PLAUR, C5, NECTIN2, SLC1A2, CD83, IDO1, IFNGR2, PNRC1, TIPE3, OASL, SLC2A14, TNF, S100A1, RND3, MOB3B, LDLRAD3, CCR7, FOSL2, SRGN, OCEL1, IFIT5, CSF2, RAP2C, USP12, IFIT1, TMEM250, SLC25A34, LIN7B, SLC30A4, CLEC4A, DUSP8, CEBPE, BATF, SLC39A3, TFEB, NXT1, GRAMD1A, CD300E, SBNO2, PARP12, ING2, MPZL1, MMP10, NUDT6, IFIT1B, COQ10B, H3-5, CCL4, BACH1, OTUD1, ADAMTS14, SAMSN1, GLRA1, TXN, RBKS, HAS1, C22orf23, MAML3, SERPINE2, IL2RA, SOCS2, HCAR2, ABHD5, CXCL3, PROC, AKR1B1, PPARD, KLHL30, SLAMF1, N4BP2L1, CCL14, TBC1D22B, ZBTB46, KANK4, FAM20A, TNFRSF1B, GIPC1, SSPN, CCL8, SLC16A10, ACSL1, GJB2, FHL3, AFF2, TPRN, SBSN, SLC7A11, SLC45A4, IL7R, PIM3, IL1A, UBAC1, CYRIA, SFT2D2, JUN, SLC46A2, TRIP10, RIMBP3B, ZNF57, CREM, XIRP1, IVNS1ABP, NCR1, TRIM25, CD80, DAGLB, SIK3, MMP3, KLHDC8B, GGA2, IL1RN, RNF122, DLL4, CPD, CEMIP, BCL11A, GEM, UBE2D3, TMEM39A, LRFN4, TRIB2, CCL4L1, EGR3, FPR2, ZNF200, IRF1, TANC2, ICAM1, DUSP7, AGO2, OAS3, HS3ST3A1, ZFP36L2, CHI3L2, LRCH1, IFI44L, G0S2, FAM124A, NR4A3, LYRM1, IL10RA, DUSP1, RTL10, UPP1, NAMPT, ACSL5, ARHGAP20, HEY1, EGLN3, CGAS, DUSP5, TGFA, STOM, DDX28, PIM2, CXCL1, VMP1, KCNE1, ABTB2, IL19, MYCL, DNAJB6, PLSCR1
